Paper: PMC11024544
Gene lists read by software from the paper's tables and supplementary files (Rummagene). Names were converted to human gene symbols, whatever the organism studied; row order is not kept.

Column: mmc1.docx-0-Antibody
Genes (15): AR, CD274, CD8A, DCLK1, EGFR, ERBB2, FOXC1, GATA3, HLA-A, HLA-B, HLA-C, KRT14, PIP, SOX10, TRPS1
